Paper: PMC7575575
Source: Rummagene, which extracts columns of genes from supplementary tables. Genes are given as human symbols even where the study used another organism, and not in the table's order.

Column: 41467_2020_18784_MOESM6_ESM.xlsx-Primers-Supplementary_Data_3_List_of_primers
Caption: by disaggregating the organoids in 1× TrypLE Express Enzyme (Gibco) for 20 min at **3**  Supplementary Data 3
Genes (61): ACOX1, ACSL4, ADIPOQ, AHR, AR, ATP6V1C2, CAMP, CEBPA, CPT1A, CRABP2, CXCL1, CXCL8, CXCR4, DCD, DGAT1, DGAT2, EGFR, FABP4, FADS1, FADS2, FASN, FDFT1, FOXC1, FOXO1, GAPDH, GATA6, IL10, IL17A, IL1A, IL1B, IL4, IL6, IVL, KRT17, KRT7, KRT79, LGR6, LIPE, LPCAT3, LPL, LRIG1, PDPK1, PLET1, PLTP, PRDM1, RBP1, RPL13, S100A7, SBSN, SCD, SCD5, SOX9, SQLE, SRD5A1, SREBF1, TBP, TGM1, TLR2, TLR4, TSLP, UCP1

Column: 41467_2020_18784_MOESM8_ESM.xlsx-Fig_4c-Unnamed_1
Genes (11): ATP6V1C2, CRABP2, FABP4, FASN, IVL, KRT17, KRT7, KRT79, LRIG1, PRDM1, SOX9

Column: 41467_2020_18784_MOESM8_ESM.xlsx-Fig_4e-Unnamed_1
Genes (26): ACOX1, ACSL4, ADIPOQ, AHR, AR, CEBPA, CPT1A, DGAT1, DGAT2, FADS1, FADS2, FDFT1, FOXC1, FOXO1, LIPE, LPCAT3, LPL, PDPK1, PLTP, RBP1, SCD, SCD5, SQLE, SRD5A1, SREBF1, UCP1

Column: 41467_2020_18784_MOESM8_ESM.xlsx-Fig_6a-Unnamed_1
Genes (15): CAMP, CXCL1, CXCL8, CXCR4, DCD, IL10, IL17A, IL1A, IL1B, IL4, IL6, S100A7, TLR2, TLR4, TSLP

Column: 41467_2020_18784_MOESM8_ESM.xlsx-Fig_6b-Unnamed_1
Genes (5): CCL5, CXCL8, IL10, IL4, IL6

Column: 41467_2020_18784_MOESM8_ESM.xlsx-Fig_7c-Unnamed_1
Genes (21): AR, ATP6V1C2, CRABP2, EGFR, FABP4, FADS2, FASN, GATA6, IVL, KRT17, KRT7, KRT79, LGR6, LRIG1, PRDM1, RBP1, SBSN, SCD, SOX9, SQLE, TGM1

Column: 41467_2020_18784_MOESM8_ESM.xlsx-Fig_7d-Unnamed_1; 41467_2020_18784_MOESM8_ESM.xlsx-Fig_7e-Unnamed_1
Genes (20): AR, ATP6V1C2, CRABP2, EGFR, FABP4, FADS2, FASN, IVL, KRT17, KRT7, KRT79, LGR6, LRIG1, PRDM1, RBP1, SBSN, SCD, SOX9, SQLE, TGM1

Column: 41467_2020_18784_MOESM8_ESM.xlsx-Fig_S6a-Unnamed_1
Genes (8): ATP6V1C2, CRABP2, FABP4, FASN, KRT79, LRIG1, PLET1, SOX9

Column: 41467_2020_18784_MOESM8_ESM.xlsx-Fig_S6c-Unnamed_1
Genes (12): ATP6V1C2, CRABP2, FABP4, FASN, GATA6, IVL, KRT17, KRT79, LRIG1, PLET1, PRDM1, SOX9

Column: 41467_2020_18784_MOESM8_ESM.xlsx-Fig_S6e-Unnamed_1
Genes (11): ATP6V1C2, CRABP2, FABP4, FASN, IVL, KRT17, KRT79, LRIG1, PLET1, PRDM1, SOX9
